Source: Rummagene, which extracts columns of genes from supplementary tables. Genes are given as human symbols even where the study used another organism, and not in the table's order.

Genes (754): ABTB2, ACKR3, ACOT9, ACSL4, ACVR2B, ADAM22, ADAM23, ADAMTS1, ADAMTS10, ADAP2, ADAR, ADGRG1, ADPRH, AEBP1, AFF1, AGRN, AIF1, AIM2, AJM1, AK5, ALDH1A1, ALPK1, ANKDD1A, ANKFY1, ANKRD22, ANO5, ANXA3, AP5B1, APOBEC3A, APOL1, APOL2, APOL3, APOL4, APOL6, AREG, ARK2C, ARSB, ASCL2, ASGR2, ASPHD2, ASPRV1, ATF3, ATF5, ATG3, ATG9B, ATP1B3, ATP8A2, B3GNT5, BAIAP3, BAK1, BATF2, BATF3, BAZ1A, BCL2A1, BEND4, BIRC5, BLVRA, BMAL2, BMX, BNC2, BPI, BST2, BTBD19, BTG2, C14orf132, C1QA, C1QB, C1QC, C1orf21, C2, C2orf92, C3, C3AR1, C5, CA11, CACNA1A, CACNA1E, CACNA1I, CACNA2D2, CADM4, CALCOCO2, CALHM6, CAMK2N1, CAPNS2, CARD16, CARD6, CASP1, CASP4, CASP5, CASP7, CCDC146, CCL2, CCL3, CCR1, CCR2, CCRL2, CD160, CD274, CD300C, CD300E, CD300LD, CD38, CD59, CD74, CD83, CDC6, CDH2, CDHR1, CDHR3, CDKN1A, CEACAM1, CELSR1, CEP126, CES1, CFAP58, CGAS, CHMP5, CIMAP1B, CIRSR, CLDND2, CLEC2B, CLEC4D, CLEC4E, CLEC5A, CLEC6A, CLEC7A, CLEC9A, CLIC3, CMPK2, CMTM8, CMTR1, CNDP2, CNTNAP3, COCH, COL19A1, COL6A1, COL8A2, COQ10A, CPVL, CRIM1, CRIP2, CSRNP1, CTSF, CTSH, CTSL, CTSS, CXCL10, CXCL16, CXCL9, CYBB, CYP4F22, DAPP1, DBNDD1, DCUN1D3, DDIAS, DDX60, DDX60L, DEFA1, DEFA1B, DENND1A, DET1, DHRS12, DHRS9, DHX58, DISC1, DLEC1, DMXL2, DNAJA1, DNAJB5, DOCK4, DPYD, DRAM1, DRAP1, DRC2, DRC4, DRC8, DSC1, DTHD1, DTX3L, DUSP1, DUSP3, DUSP5, DUSP6, DUSP8, DYNLT1, DYSF, EGR1, EGR2, EGR3, EIF2AK2, EIF4G3, EMILIN2, EMP1, EPB41L3, EPHB2, EPSTI1, EREG, ERLIN1, ETV6, ETV7, EXOC3L1, FAM111A, FAM20A, FAM20C, FAM241A, FAM8A1, FANCA, FAR2, FAS, FASLG, FBXO39, FBXO6, FCER1G, FCGBP, FCGR1A, FCGR3A, FCGR3B, FCMR, FCN1, FCRL6, FCRLA, FERRY3, FFAR2, FGD2, FGD6, FGF13, FGFBP2, FGL2, FLVCR2, FMNL2, FOLR2, FOSB, FRMD3, FRMD4B, FRMPD3, FSBP, FYB1, FZD1, FZD5, G0S2, GADD45B, GADD45G, GAL3ST4, GALM, GALNT3, GAS6, GASK1B, GBP1, GBP2, GBP3, GBP4, GBP5, GBP6, GCH1, GCNT4, GDF11, GIPR, GK, GLRX, GM2A, GNB4, GNS, GPA33, GPBAR1, GPD2, GPR65, GPR68, GPR84, GRAMD1B, GRAMD1C, GRIN3A, GRN, GSDMD, GSTM2, GSTO1, GTPBP1, H3C2, H3C8, HBEGF, HCAR2, HCAR3, HEATR9, HELZ2, HERC5, HERC6, HES4, HEY1, HLA-DMA, HLA-DPA1, HLA-DRA, HLA-DRB1, HOPX, HORMAD1, HP, HPSE, ICAM1, ID3, IDI1, IDO1, IER2, IFI16, IFI27, IFI30, IFI35, IFI44, IFI44L, IFI6, IFIH1, IFIT1, IFIT2, IFIT3, IFIT5, IFITM1, IFITM3, IFT56, IGFLR1, IGSF6, IL15, IL18RAP, IL1B, IL1RN, IL31RA, IL4I1, IRF1, IRF2, IRF5, IRF7, IRF9, ISG15, ISG20, ISM1, ITPRID2, ITPRIP, ITPRIPL2, JAK2, JUNB, KARS1, KCNH8, KCNJ15, KCNJ2, KCNMA1, KCNMB1, KCNQ5, KCTD12, KIAA0040, KIAA0319, KIAA0930, KIAA1958, KIR2DL1, KIR3DL1, KIR3DL2, KLC3, KLF10, KLF4, KLF5, KLHDC7B, KLHL3, KLRB1, KLRC1, KLRC2, KLRC3, KLRC4, KLRD1, KLRF1, KLRK1, KPTN, KREMEN1, KYNU, LACTB, LAMP3, LAP3, LARGE2, LCN2, LGALS3BP, LGALS9, LGR6, LHFPL2, LILRA5, LILRB1, LILRB4, LILRB5, LIMK1, LIMK2, LIPN, LMLN, LMNB1, LMO2, LMTK2, LOC102724594, LOC124903372, LOC124904411, LOC400499, LONRF1, LOXHD1, LOXL3, LPAR1, LPCAT2, LRMDA, LRRC7, LRRK2, LRRN3, LY6E, LY96, LYRM1, LYSMD2, LYZ, MAFB, MAFF, MARCHF1, MARCO, MATCAP1, MATK, MCTP1, MEFV, MFGE8, MFSD2A, MGAM2, MICB, MLKL, MMP8, MOV10, MPO, MRPL44, MS4A4A, MS4A7, MSR1, MSRB2, MT1E, MT2A, MTHFD2, MTMR11, MVP, MX1, MX2, MYOF, N4BP3, NABP1, NADK, NAIP, NAP1L2, NAPA, NBN, NBPF3, NCALD, NCF1, NCR3, NECAB2, NECTIN2, NEIL1, NEXN, NFE2L3, NFIL3, NFKBIA, NFKBIE, NFKBIZ, NHSL1, NHSL3, NIPSNAP3B, NLRC5, NLRP2, NLRP3, NMI, NMUR1, NOD2, NOG, NPAS2, NPC2, NPTXR, NR4A1, NR4A2, NR4A3, NRCAM, NRN1, NRXN3, NT5C3A, NTNG2, NUB1, NUCB1, OAF, OAS1, OAS2, OAS3, OASL, OGFR, OLR1, OR52K1, OSBPL10, OSM, OTOF, P2RX7, P2RY14, P2RY6, PARM1, PARP10, PARP11, PARP12, PARP14, PARP3, PARP9, PCDH9, PDCD1LG2, PDE4B, PDGFD, PDZD4, PEG10, PELI1, PHF11, PHLDB2, PIK3AP1, PKD1L3, PLA2G4A, PLA2G7, PLAAT4, PLAGL1, PLAUR, PLCH2, PLEK, PLEKHO1, PLSCR1, PLXDC1, PLXNB2, PMAIP1, PML, POLB, PPARGC1B, PPCDC, PPP1R9A, PRDM5, PRLR, PRR11, PRRG4, PRSS23, PSENEN, PSMA4, PSMB10, PSMB3, PSMB8, PSMB9, PSME1, PSME2, PSTPIP2, PTCH1, PTGDR, PTGS2, PYHIN1, RAB20, RAB24, RAB33B, RAB34, RAB39A, RALB, RASGEF1B, RBCK1, RCN1, REC8, RELB, RETN, RGL1, RGS1, RHBDF2, RIGI, RIN2, RIPK2, RMI2, RNASE2, RNF13, RNF17, RNF19B, RNF213, ROBO3, RRM2, RSAD2, RSPH9, RTP4, RUBCNL, RUFY4, S1PR3, SAMD12, SAMD4A, SAMD9, SAMD9L, SAMHD1, SAPCD2, SAT1, SCARB2, SCARF1, SCIMP, SCN3A, SCNN1D, SCO2, SCPEP1, SDC3, SEC24D, SECTM1, SELL, SEMA4C, SEPTIN4, SERPING1, SESTD1, SH3PXD2B, SH3RF1, SHFL, SHISA5, SHTN1, SIGLEC1, SIGLEC16, SIGLEC6, SIK1, SIPA1L1, SIRPD, SLAMF7, SLAMF8, SLC25A28, SLC26A8, SLC43A3, SLC49A3, SLC4A4, SLC6A12, SLC71A2, SLC7A7, SLITRK4, SLK, SMARCD3, SMCHD1, SMCO4, SMIM24, SMPDL3A, SNX10, SNX20, SOCS1, SOCS3, SORT1, SP100, SP110, SP140, SPATS2L, SPP1, SQOR, SRBD1, SRC, SRGAP2, SRGAP2B, ST8SIA1, STAC3, STARD8, STARD9, STAT1, STAT2, STK3, STMN3, STN1, STOML1, STS, STX11, SUCNR1, SYNPO2, TAFA2, TAP1, TAP2, TASL, TBC1D30, TBX21, TCF7L2, TCN2, TDRD7, TENT5A, TESK2, TFEC, TGFB3, TGM2, THNSL1, THRA, TIFA, TIMM10, TK1, TKTL1, TLE2, TLR2, TLR5, TLR7, TLR8, TMEM123, TMEM140, TMEM150B, TMEM185B, TMEM25, TMEM252, TMEM268, TMSB10, TNF, TNFAIP2, TNFAIP3, TNFAIP6, TNFSF10, TNFSF13B, TNNT1, TOR1B, TOX, TPMT, TPPP, TRAFD1, TRANK1, TRIB1, TRIM21, TRIM22, TRIM25, TRIM38, TRIM5, TRIM6, TRIM69, TTC16, TTC24, TUBG2, TUT7, TYMP, TYMS, UBE2L6, UBE2S, UNC93B1, USP18, VAMP3, VAMP5, VCPIP1, VPS9D1, VSIG10, VSIG4, WARS1, WDFY1, WNT10B, WNT7A, WSB2, XAF1, XCL2, XRN1, YPEL1, ZBP1, ZCCHC18, ZCCHC2, ZFP36, ZMYND15, ZNF200, ZNF267, ZNF438, ZNF550, ZNF594, ZNF599, ZNF683, ZNF684, ZNF703, ZNF827, ZNF831, ZNF835, ZNF860, ZNFX1
Column: mmc3.xlsx-V3A_BNT162b2-EdgeR_analysis_comparing_V0_vs_V3A_for_BNT162b2

Genes (755): ABTB2, ACKR3, ACOT9, ACSL4, ACVR2B, ADAM22, ADAM23, ADAMTS1, ADAMTS10, ADAP2, ADAR, ADGRG1, ADPRH, AEBP1, AFF1, AGRN, AIF1, AIM2, AJM1, AK5, ALDH1A1, ALPK1, ANKDD1A, ANKFY1, ANKRD22, ANO5, ANXA3, AP5B1, APOBEC3A, APOL1, APOL2, APOL3, APOL4, APOL6, AREG, ARK2C, ARSB, ASCL2, ASGR2, ASPHD2, ASPRV1, ATF3, ATF5, ATG3, ATG9B, ATP1B3, ATP8A2, B3GNT5, BAIAP3, BAK1, BATF2, BATF3, BAZ1A, BCL2A1, BEND4, BIRC5, BLVRA, BMAL2, BMX, BNC2, BPI, BST2, BTBD19, BTG2, C14orf132, C1QA, C1QB, C1QC, C1orf21, C2, C2orf92, C3, C3AR1, C5, CA11, CACNA1A, CACNA1E, CACNA1I, CACNA2D2, CADM4, CALCOCO2, CALHM6, CAMK2N1, CAPNS2, CARD16, CARD6, CASP1, CASP4, CASP5, CASP7, CCDC146, CCL2, CCL3, CCR1, CCR2, CCRL2, CD160, CD274, CD300C, CD300E, CD300LD, CD38, CD59, CD74, CD83, CDC6, CDH2, CDHR1, CDHR3, CDKN1A, CEACAM1, CELSR1, CEP126, CES1, CFAP58, CGAS, CHMP5, CIMAP1B, CIRSR, CLDND2, CLEC2B, CLEC4D, CLEC4E, CLEC5A, CLEC6A, CLEC7A, CLEC9A, CLIC3, CMPK2, CMTM8, CMTR1, CNDP2, CNTNAP3, COCH, COL19A1, COL6A1, COL8A2, COQ10A, CPVL, CRIM1, CRIP2, CSRNP1, CTSF, CTSH, CTSL, CTSS, CXCL10, CXCL16, CXCL9, CYBB, CYP4F22, DAPP1, DBNDD1, DCUN1D3, DDIAS, DDX60, DDX60L, DEFA1, DEFA1B, DENND1A, DET1, DHRS12, DHRS9, DHX58, DISC1, DLEC1, DMXL2, DNAJA1, DNAJB5, DOCK4, DPYD, DRAM1, DRAP1, DRC2, DRC4, DRC8, DSC1, DTHD1, DTX3L, DUSP1, DUSP3, DUSP5, DUSP6, DUSP8, DYNLT1, DYSF, EGR1, EGR2, EGR3, EIF2AK2, EIF4G3, EMILIN2, EMP1, EPB41L3, EPHB2, EPSTI1, EREG, ERLIN1, ETV6, ETV7, EXOC3L1, FAM111A, FAM20A, FAM20C, FAM241A, FAM8A1, FANCA, FAR2, FAS, FASLG, FBXO39, FBXO6, FCER1G, FCGBP, FCGR1A, FCGR2C, FCGR3A, FCGR3B, FCMR, FCN1, FCRL6, FCRLA, FERRY3, FFAR2, FGD2, FGD6, FGF13, FGFBP2, FGL2, FLVCR2, FMNL2, FOLR2, FOSB, FRMD3, FRMD4B, FRMPD3, FSBP, FYB1, FZD1, FZD5, G0S2, GADD45B, GADD45G, GAL3ST4, GALM, GALNT3, GAS6, GASK1B, GBP1, GBP2, GBP3, GBP4, GBP5, GBP6, GCH1, GCNT4, GDF11, GIPR, GK, GLRX, GM2A, GNB4, GNS, GPA33, GPBAR1, GPD2, GPR65, GPR68, GPR84, GRAMD1B, GRAMD1C, GRIN3A, GRN, GSDMD, GSTM2, GSTO1, GTPBP1, H2AC19, H3C2, H3C8, HBEGF, HCAR2, HCAR3, HEATR9, HELZ2, HERC5, HERC6, HES4, HEY1, HLA-DMA, HLA-DPA1, HLA-DRA, HLA-DRB1, HOPX, HORMAD1, HP, HPSE, ICAM1, ID3, IDI1, IDO1, IER2, IFI16, IFI27, IFI30, IFI35, IFI44, IFI44L, IFI6, IFIH1, IFIT1, IFIT2, IFIT3, IFIT5, IFITM1, IFITM3, IFT56, IGFLR1, IGSF6, IL15, IL18RAP, IL1B, IL1RN, IL31RA, IL4I1, IRF1, IRF2, IRF5, IRF7, IRF9, ISG15, ISG20, ISM1, ITPRID2, ITPRIP, ITPRIPL2, JAK2, JUNB, KARS1, KCNH8, KCNJ15, KCNJ2, KCNMA1, KCNMB1, KCNQ5, KCTD12, KIAA0040, KIAA0319, KIAA0930, KIAA1958, KIR2DL1, KIR3DL1, KIR3DL2, KLC3, KLF10, KLF4, KLF5, KLHDC7B, KLHL3, KLRB1, KLRC1, KLRC2, KLRC3, KLRC4, KLRC4-KLRK1, KLRD1, KLRF1, KLRK1, KPTN, KREMEN1, KYNU, LACTB, LAMP3, LAP3, LARGE2, LCN2, LGALS3BP, LGALS9, LGR6, LHFPL2, LILRA5, LILRB1, LILRB4, LILRB5, LIMK1, LIMK2, LIPN, LMLN, LMNB1, LMO2, LMTK2, LOC102724594, LONRF1, LOXHD1, LOXL3, LPAR1, LPCAT2, LRMDA, LRRC7, LRRK2, LRRN3, LY6E, LY96, LYRM1, LYSMD2, LYZ, MAFB, MAFF, MARCHF1, MARCO, MATCAP1, MATK, MCTP1, MEFV, MFGE8, MFSD2A, MGAM2, MICB, MLKL, MMP8, MOV10, MPO, MRPL44, MS4A4A, MS4A7, MSR1, MSRB2, MT1E, MT2A, MTHFD2, MTMR11, MVP, MX1, MX2, MYOF, N4BP3, NABP1, NADK, NAIP, NAP1L2, NAPA, NBN, NBPF3, NCALD, NCF1, NCR3, NECAB2, NECTIN2, NEIL1, NEXN, NFE2L3, NFIL3, NFKBIA, NFKBIE, NFKBIZ, NHSL1, NHSL3, NIPSNAP3B, NLRC5, NLRP2, NLRP3, NMI, NMUR1, NOD2, NOG, NPAS2, NPC2, NPTXR, NR4A1, NR4A2, NR4A3, NRCAM, NRN1, NRXN3, NT5C3A, NTNG2, NUB1, NUCB1, OAF, OAS1, OAS2, OAS3, OASL, OGFR, OLR1, OR52K1, OSBPL10, OSM, OTOF, P2RX7, P2RY14, P2RY6, PARM1, PARP10, PARP11, PARP12, PARP14, PARP3, PARP9, PCDH9, PDCD1LG2, PDE4B, PDGFD, PDZD4, PEG10, PELI1, PHF11, PHLDB2, PIK3AP1, PKD1L3, PLA2G4A, PLA2G7, PLAAT4, PLAGL1, PLAUR, PLCH2, PLEK, PLEKHO1, PLSCR1, PLXDC1, PLXNB2, PMAIP1, PML, POLB, PPARGC1B, PPCDC, PPP1R9A, PRDM5, PRLR, PRR11, PRRG4, PRSS23, PSENEN, PSMA4, PSMB10, PSMB3, PSMB8, PSMB9, PSME1, PSME2, PSTPIP2, PTCH1, PTGDR, PTGS2, PYHIN1, RAB20, RAB24, RAB33B, RAB34, RAB39A, RALB, RASGEF1B, RBCK1, RCN1, REC8, RELB, RETN, RGL1, RGS1, RHBDF2, RIGI, RIN2, RIPK2, RMI2, RNASE2, RNF13, RNF17, RNF19B, RNF213, ROBO3, RRM2, RSAD2, RSPH9, RTP4, RUBCNL, RUFY4, S1PR3, SAMD12, SAMD4A, SAMD9, SAMD9L, SAMHD1, SAPCD2, SAT1, SCARB2, SCARF1, SCIMP, SCN3A, SCNN1D, SCO2, SCPEP1, SDC3, SEC24D, SECTM1, SELL, SEMA4C, SEPTIN4, SERPING1, SESTD1, SH3PXD2B, SH3RF1, SHFL, SHISA5, SHTN1, SIGLEC1, SIGLEC16, SIGLEC6, SIK1, SIPA1L1, SIRPD, SLAMF7, SLAMF8, SLC25A28, SLC26A8, SLC43A3, SLC49A3, SLC4A4, SLC6A12, SLC71A2, SLC7A7, SLITRK4, SLK, SMARCD3, SMCHD1, SMCO4, SMIM24, SMPDL3A, SNX10, SNX20, SOCS1, SOCS3, SOD2, SORT1, SP100, SP110, SP140, SPATS2L, SPP1, SQOR, SRBD1, SRC, SRGAP2, SRGAP2B, ST8SIA1, STAC3, STARD8, STARD9, STAT1, STAT2, STK3, STMN3, STN1, STOML1, STS, STX11, SUCNR1, SYNPO2, TAFA2, TAP1, TAP2, TASL, TBC1D30, TBX21, TCF7L2, TCN2, TDRD7, TENT5A, TESK2, TFEC, TGFB3, TGM2, THNSL1, THRA, TIFA, TIMM10, TK1, TKTL1, TLE2, TLR2, TLR5, TLR7, TLR8, TMEM123, TMEM140, TMEM150B, TMEM185B, TMEM25, TMEM252, TMEM268, TMSB10, TNF, TNFAIP2, TNFAIP3, TNFAIP6, TNFSF10, TNFSF13B, TNNT1, TOR1B, TOX, TPMT, TPPP, TRAFD1, TRANK1, TRIB1, TRIM21, TRIM22, TRIM25, TRIM38, TRIM5, TRIM6, TRIM69, TTC16, TTC24, TUBG2, TUT7, TYMP, TYMS, UBE2L6, UBE2S, UNC93B1, USP18, VAMP3, VAMP5, VCPIP1, VPS9D1, VSIG10, VSIG4, WARS1, WDFY1, WNT10B, WNT7A, WSB2, XAF1, XCL2, XRN1, YPEL1, ZBP1, ZCCHC18, ZCCHC2, ZFP36, ZMYND15, ZNF200, ZNF267, ZNF438, ZNF550, ZNF594, ZNF599, ZNF683, ZNF684, ZNF703, ZNF827, ZNF831, ZNF835, ZNF860, ZNFX1
Column: mmc3.xlsx-V3A_BNT162b2-Unnamed_6

Genes (1127): ABCA1, ABCB1, ABCB4, ABCB9, ABCC5, ABCD2, ABHD14A, ABHD16A, ABTB2, ACKR3, ACOT9, ACSL1, ACSL4, ACTA2, ACVR2B, ACYP1, ADAMTS1, ADAMTS10, ADAP2, ADAR, ADGRE5, ADHFE1, ADM, AEBP1, AFF1, AFF3, AGFG2, AGMAT, AGPAT3, AGRN, AGTRAP, AIM2, AJM1, AK5, AKR1C3, ALDH1A1, ALKBH2, ALPK1, ALS2CL, AMIGO1, AMOT, ANKDD1A, ANKEF1, ANKFY1, ANKRD13A, ANKRD16, ANKRD22, ANO9, ANXA3, AP5B1, APBB1, APOBEC3A, APOL1, APOL2, APOL3, APOL4, APOL6, AREG, ARFIP1, ARK2C, ARK2N, ARL5B, ARRDC5, ARSB, ARVCF, ASGR1, ASGR2, ASPHD2, ASPRV1, ATF3, ATF5, ATG2A, ATG3, ATG9B, ATP1B3, ATP8A2, AXIN2, B2M, B3GNT5, B4GALT5, B4GAT1, BACH2, BAIAP3, BAK1, BATF2, BATF3, BAZ1A, BCKDHB, BCL2A1, BCL3, BCL7A, BDH1, BEND4, BEST1, BLVRA, BMAL2, BRI3, BST2, BTBD19, BTG2, BTLA, BTN3A1, C10orf105, C12orf57, C14orf132, C17orf107, C1GALT1, C1QA, C1QB, C1QC, C1QTNF6, C1R, C2, C2orf92, C3, C3AR1, C3orf18, C5, C5orf15, C5orf63, CA11, CACNA1A, CACNA1E, CACNA1I, CADM4, CALCOCO2, CALHM6, CAMK4, CAPG, CAPN12, CAPNS2, CARD16, CARD6, CARMIL2, CARNS1, CASP1, CASP4, CASP5, CASP7, CCDC102A, CCDC136, CCDC141, CCDC146, CCDC170, CCDC71L, CCDC9, CCL2, CCL28, CCNF, CCR1, CCR2, CCR7, CCRL2, CD160, CD1C, CD247, CD27, CD274, CD28, CD300C, CD300E, CD36, CD38, CD40LG, CD46, CD59, CD69, CD74, CD79B, CD83, CDC42EP4, CDCA2, CDHR1, CDHR3, CDKN1A, CEACAM1, CEBPB, CELSR1, CELSR2, CEP126, CEP78, CES1, CFAP58, CGAS, CHMP5, CIMAP1B, CIRSR, CLCN5, CLDND2, CLEC17A, CLEC1A, CLEC2B, CLEC4D, CLEC4E, CLEC5A, CLEC6A, CLEC7A, CLIC1, CLP1, CMPK2, CMTR1, CNDP2, CNKSR2, COCH, COL6A1, COQ10A, CPEB3, CRELD1, CRIP2, CRISPLD2, CSNK1E, CSRNP1, CTSA, CTSF, CTSL, CTSS, CTSZ, CXCL10, CXCL16, CXCL9, CXCR3, CXCR5, CYB5R5, CYBB, CYFIP1, CYSLTR1, DAPP1, DBP, DCHS1, DCUN1D3, DDIAS, DDX60, DDX60L, DENND11, DENND1A, DENND2D, DEPDC1B, DHRS12, DHRS3, DHRS9, DHX58, DISC1, DIXDC1, DLEC1, DMXL2, DNAAF10, DNAH6, DNAJA1, DNAJC1, DOCK4, DPEP2, DPYD, DRAM1, DRAP1, DRC12, DRC2, DRC4, DRC8, DTL, DTX1, DTX3L, DUSP1, DUSP3, DUSP5, DUSP6, DYNC2H1, DYNLT1, DYNLT4, DYSF, EBF1, ECE1, ECHDC3, EDARADD, EEIG1, EGR3, EIF2AK2, EIF4E3, EIF4G3, ELF4, EML6, ENO3, ENOSF1, ENPP5, EPB41L3, EPDR1, EPG5, EPHA4, EPHX2, EPSTI1, ERBB2, ERI1, ERLIN1, ERP44, ETV6, ETV7, EXO1, EXOC3L1, EXPH5, FAHD2A, FAM110B, FAM111A, FAM153A, FAM169A, FAM184A, FAM209A, FAM20A, FAM20C, FAM241A, FAM8A1, FAN1, FANCA, FAR2, FAS, FASLG, FAT4, FBLN7, FBXL5, FBXO39, FBXO44, FBXO6, FCAR, FCER1G, FCGBP, FCGR1A, FCGR3A, FCGR3B, FCMR, FCRL3, FFAR2, FGD2, FGF13, FGFBP2, FGL2, FHDC1, FLT3LG, FLVCR2, FMNL2, FOLR2, FOS, FOSB, FOXM1, FPR1, FPR2, FRMD3, FRMD4B, FSBP, FYB1, G0S2, GADD45B, GADD45G, GAL3ST4, GALC, GALM, GALNT14, GALNT3, GAS2L3, GAS6, GASK1B, GATM, GBP1, GBP2, GBP3, GBP4, GBP5, GBP6, GCH1, GCNT4, GCSAM, GDF11, GFI1, GGT7, GIMAP5, GIPR, GK, GLIPR2, GLRX, GM2A, GNB4, GNS, GOLGA6L9, GOLGA8A, GPA33, GPBAR1, GPD2, GPR157, GPR18, GPR183, GPR34, GPR65, GPR68, GPR84, GPRASP1, GRAMD1B, GRAMD1C, GRAP, GRIN3A, GRN, GSDMD, GSN, GSTM2, GSTO1, GTPBP1, GVQW3, HCAR2, HCAR3, HELZ2, HEMK2, HERC5, HERC6, HES4, HIF1A, HLA-A, HLA-B, HLA-C, HLA-DMA, HLA-DPA1, HLA-DRA, HLA-E, HLA-F, HOPX, HORMAD1, HPCAL4, HPSE, HS3ST3B1, HSPA6, ICAM1, ID3, IDI1, IDO1, IER2, IER5, IER5L, IFI16, IFI30, IFI35, IFI44, IFI44L, IFI6, IFIH1, IFIT1, IFIT2, IFIT3, IFIT5, IFITM1, IFITM2, IFITM3, IFRD1, IGIP, IGSF6, IKZF2, IL11RA, IL15, IL1RN, IL2RB, IL31RA, IL4I1, IL7R, ILK, INO80B, IRAK2, IRF1, IRF2, IRF5, IRF7, IRF9, ISG15, ISG20, ITGA3, ITGB4, ITPK1, ITPRID2, ITPRIP, ITPRIPL2, JAK2, JMJD6, JUNB, KANTR, KARS1, KBTBD3, KBTBD6, KCNC4, KCND1, KCNJ15, KCNJ2, KCNK7, KCNQ5, KCTD12, KHK, KIAA0040, KIAA1958, KLF10, KLF12, KLF4, KLF5, KLF8, KLHDC7B, KLHDC8B, KLHL3, KLLN, KLRB1, KLRC3, KLRC4, KLRD1, KLRF1, KLRK1, KPTN, KREMEN1, KYNU, LACTB, LAMA5, LAMP3, LAP3, LARGE2, LAT, LATS2, LAX1, LCP2, LEF1, LGALS3BP, LGALS9, LHFPL2, LILRA5, LILRA6, LILRB1, LILRB4, LILRB5, LIMA1, LIMK1, LIMK2, LIPN, LMLN, LMNB1, LMO2, LMO7, LMTK2, LMTK3, LOC102724428, LOC124904411, LOC124906010, LOC400499, LONRF1, LOXHD1, LPAR1, LPCAT2, LRP5, LRRK2, LRRN3, LTBP3, LTBR, LY6E, LY9, LY96, LYN, LYRM1, LYSMD2, LYZ, MAFB, MAFF, MAGEE1, MAP3K13, MAP3K8, MAPK14, MARCO, MATCAP1, MATK, MBLAC2, MCF2L, MCTP1, MED12L, MEFV, MEGF6, METAP1D, METRNL, MFGE8, MGAM2, MICALL1, MICB, MICU1, MICU3, MILR1, MLKL, MORN3, MOV10, MRAS, MREG, MRM1, MRNIP, MRPL44, MS4A1, MSANTD2, MSR1, MSRB1, MSRB2, MT2A, MTF1, MTHFD2, MTMR11, MTUS1, MVP, MX1, MX2, MYBPC3, MYO5C, MYOF, N4BP3, NAA40, NAB2, NABP1, NADK, NAIP, NAMPT, NAP1L2, NAPA, NBN, NCALD, NCF1, NCR1, NECTIN1, NECTIN3, NEDD9, NEIL1, NELL2, NETO2, NFAM1, NFE2L3, NFIL3, NFKB2, NFKBIA, NFKBID, NFKBIE, NFKBIZ, NIPA1, NIPSNAP3B, NKD1, NLE1, NLGN2, NLRC3, NLRC5, NMI, NMUR1, NOD1, NOD2, NOG, NOPCHAP1, NPAS2, NPC2, NR4A2, NR4A3, NRCAM, NRN1, NT5C3A, NT5DC3, NTNG2, NUB1, NUCB1, OAF, OAS1, OAS2, OAS3, OASL, OBSCN, OGFR, OLFM2, OR52K1, ORM1, OSBPL10, OSCAR, OSM, OTOF, OTUD7A, OXSM, P2RX7, P2RY11, P2RY14, P2RY6, P3H4, P4HA2, P4HTM, PAIP2B, PAK1, PARM1, PARP10, PARP11, PARP12, PARP14, PARP15, PARP3, PARP9, PARS2, PATL1, PCED1B, PDCD1LG2, PDE1B, PDE2A, PDE4B, PDE9A, PDGFD, PDP2, PEG10, PELI1, PER1, PFKFB2, PFN2, PHF11, PHLDB2, PIGL, PIK3AP1, PILRA, PIWIL4, PLA2G4A, PLA2G7, PLAAT4, PLAGL1, PLAUR, PLBD1, PLCG1, PLCH2, PLEK, PLEKHA1, PLEKHF1, PLEKHO1, PLEKHO2, PLK2, PLK3, PLSCR1, PLXDC1, PMAIP1, PML, PNPLA7, POLB, POLG2, POMP, POP5, POU5F2, POU6F1, PPCDC, PPP1R13B, PPP1R15A, PPP1R9A, PRAG1, PRDM5, PRELID1, PRKCD, PRKD2, PRMT2IP, PRR11, PRRG4, PSENEN, PSMA4, PSMB10, PSMB3, PSMB8, PSMB9, PSME1, PSME2, PSTPIP2, PTCD2, PTCH1, PTGDR, PTGS2, PTK2B, PYHIN1, RAB15, RAB20, RAB24, RAB33B, RAB36, RAB39A, RAB5IF, RAB8A, RAD51D, RADX, RALB, RASGEF1B, RBCK1, RBFA, RBM44, RDH13, REC8, RELB, RELT, RGS1, RHBDF2, RHOQ, RHPN1, RIC3, RIGI, RILPL2, RIPK2, RMI2, RNASE2, RNASEL, RNF114, RNF13, RNF138, RNF144B, RNF149, RNF19B, RNF213, RNF227, ROBO3, RP2, RRAS2, RRP1, RSAD2, RSPH9, RTKN2, RTN2, RTP4, RUBCN, RUBCNL, RUFY4, S100A9, S1PR1, SAMD10, SAMD3, SAMD4A, SAMD9, SAMD9L, SAMHD1, SAMSN1, SAP30, SAT1, SBF2, SBNO2, SCARB2, SCARF1, SCIMP, SCLY, SCN1B, SCO2, SCPEP1, SDC3, SDK2, SEC14L2, SEC24D, SECTM1, SELL, SEMA3B, SEMA4C, SEMA6C, SEPTIN4, SERPINB1, SERPING1, SERPINH1, SERTAD3, SESN1, SESN2, SESTD1, SFN, SH2D1A, SH2D1B, SH3PXD2B, SHFL, SHISA5, SHISAL2A, SHTN1, SIGLEC16, SIK1, SIPA1L1, SIRPD, SIRPG, SKAP1, SKIL, SLAMF7, SLAMF8, SLC16A10, SLC17A9, SLC22A15, SLC22A4, SLC25A28, SLC26A8, SLC29A2, SLC2A11, SLC30A4, SLC31A2, SLC33A2, SLC35G1, SLC49A3, SLC6A12, SLC71A2, SLC7A7, SLITRK4, SLK, SMAGP, SMARCD3, SMCHD1, SMCO4, SNPH, SNX10, SNX20, SOCS1, SOCS3, SORT1, SP100, SP110, SP140, SPACA6, SPATA2L, SPATS2L, SPEG, SPHK1, SPIB, SPICE1, SPIN3, SPRED1, SQOR, SRBD1, SRC, SRGAP2, SRGAP2B, SRGAP2C, SRGN, ST6GALNAC6, STAC3, STARD9, STAT1, STAT2, STAT3, STK3, STMN3, STN1, STOML1, STS, STX11, STXBP1, SUCNR1, SUSD4, SYNPO2, TAFA2, TAP1, TAP2, TAPBP, TAS2R4, TASL, TBC1D2B, TBK1, TBX21, TCEA3, TCF7, TCF7L2, TCN2, TDRD7, TENT5A, TEP1, TESK2, TFAP4, TFEC, TGM2, THEMIS2, THNSL1, TIFA, TIMM10, TJP3, TK1, TLE2, TLR2, TLR5, TLR7, TLR8, TMEM123, TMEM140, TMEM150B, TMEM177, TMEM185B, TMEM204, TMEM223, TMEM25, TMEM268, TMEM60, TMIGD2, TMSB10, TNF, TNFAIP2, TNFAIP3, TNFAIP6, TNFSF10, TNFSF13B, TNNT3, TOMM40L, TOR1B, TRABD2A, TRAF1, TRAFD1, TRANK1, TREM1, TRIB1, TRIB2, TRIM2, TRIM21, TRIM22, TRIM25, TRIM26, TRIM32, TRIM38, TRIM47, TRIM5, TRIM6, TRIM69, TRMT13, TRPV1, TSHZ2, TTC22, TTC34, TTN, TUBA1A, TUBE1, TUT7, TWNK, TXK, TXLNB, TYMP, TYMS, UBASH3A, UBE2L6, UBE2S, UNC93B1, USP18, USP53, VAMP3, VAMP5, VASP, VCAN, VCPIP1, VPS9D1, VRK2, VSIG1, WARS1, WDCP, WDFY1, WDR27, WSB2, XAF1, XRN1, YPEL1, ZAP70, ZBP1, ZBTB25, ZC3H12A, ZC3H12B, ZC3H3, ZC3HAV1, ZCCHC18, ZCCHC2, ZFAND2A, ZFP14, ZFP28, ZFP3, ZFP30, ZFP36, ZFP37, ZFP82, ZFYVE9, ZKSCAN7, ZMAT1, ZMYND15, ZNF132, ZNF154, ZNF17, ZNF181, ZNF200, ZNF225, ZNF226, ZNF234, ZNF235, ZNF248, ZNF253, ZNF260, ZNF267, ZNF280B, ZNF286A, ZNF287, ZNF30, ZNF337, ZNF33B, ZNF382, ZNF391, ZNF419, ZNF438, ZNF439, ZNF443, ZNF470, ZNF483, ZNF485, ZNF502, ZNF503, ZNF514, ZNF519, ZNF527, ZNF528, ZNF540, ZNF546, ZNF549, ZNF550, ZNF554, ZNF555, ZNF563, ZNF570, ZNF571, ZNF583, ZNF594, ZNF600, ZNF607, ZNF649, ZNF658, ZNF677, ZNF684, ZNF70, ZNF703, ZNF711, ZNF737, ZNF74, ZNF749, ZNF785, ZNF789, ZNF793, ZNF827, ZNF829, ZNF831, ZNF84, ZNF853, ZNF860, ZNF879, ZNF891, ZNF90, ZNFX1, ZSCAN12
Column: mmc3.xlsx-V3A_mRNA_1273-EdgeR_analysis_comparing_V0_vs_V3A_for_mRNA-1273; mmc3.xlsx-V3A_mRNA_1273-Unnamed_7

Genes (1128): ABCA1, ABCB1, ABCB4, ABCB9, ABCC5, ABCD2, ABHD14A, ABHD16A, ABTB2, ACKR3, ACOT9, ACSL1, ACSL4, ACTA2, ACVR2B, ACYP1, ADAMTS1, ADAMTS10, ADAP2, ADAR, ADGRE5, ADHFE1, ADM, AEBP1, AFF1, AFF3, AGFG2, AGMAT, AGPAT3, AGRN, AGTRAP, AIM2, AJM1, AK5, AKR1C3, ALDH1A1, ALKBH2, ALPK1, ALS2CL, AMIGO1, AMOT, ANKDD1A, ANKEF1, ANKFY1, ANKRD13A, ANKRD16, ANKRD22, ANO9, ANXA3, AP5B1, APBB1, APOBEC3A, APOL1, APOL2, APOL3, APOL4, APOL6, AREG, ARFIP1, ARK2C, ARK2N, ARL5B, ARRDC5, ARSB, ARVCF, ASGR1, ASGR2, ASPHD2, ASPRV1, ATF3, ATF5, ATG2A, ATG3, ATG9B, ATP1B3, ATP8A2, AXIN2, B2M, B3GNT5, B4GALT5, B4GAT1, BACH2, BAIAP3, BAK1, BATF2, BATF3, BAZ1A, BCKDHB, BCL2A1, BCL3, BCL7A, BDH1, BEND4, BEST1, BLVRA, BMAL2, BRI3, BST2, BTBD19, BTG2, BTLA, BTN3A1, C10orf105, C12orf57, C14orf132, C17orf107, C1GALT1, C1QA, C1QB, C1QC, C1QTNF6, C1R, C2, C2orf92, C3, C3AR1, C3orf18, C5, C5orf15, C5orf63, CA11, CACNA1A, CACNA1E, CACNA1I, CADM4, CALCOCO2, CALHM6, CAMK4, CAPG, CAPN12, CAPNS2, CARD16, CARD6, CARMIL2, CARNS1, CASP1, CASP4, CASP5, CASP7, CCDC102A, CCDC136, CCDC141, CCDC146, CCDC170, CCDC71L, CCDC9, CCL2, CCL28, CCNF, CCR1, CCR2, CCR7, CCRL2, CD160, CD1C, CD247, CD27, CD274, CD28, CD300C, CD300E, CD36, CD38, CD40LG, CD46, CD59, CD69, CD74, CD79B, CD83, CDC42EP4, CDCA2, CDHR1, CDHR3, CDKN1A, CEACAM1, CEBPB, CELSR1, CELSR2, CEP126, CEP78, CES1, CFAP58, CGAS, CHMP5, CIMAP1B, CIRSR, CLCN5, CLDND2, CLEC17A, CLEC1A, CLEC2B, CLEC4D, CLEC4E, CLEC5A, CLEC6A, CLEC7A, CLIC1, CLP1, CMPK2, CMTR1, CNDP2, CNKSR2, COCH, COL6A1, COQ10A, CPEB3, CRELD1, CRIP2, CRISPLD2, CSNK1E, CSRNP1, CTSA, CTSF, CTSL, CTSS, CTSZ, CXCL10, CXCL16, CXCL9, CXCR3, CXCR5, CYB5R5, CYBB, CYFIP1, CYSLTR1, DAPP1, DBP, DCHS1, DCUN1D3, DDIAS, DDX60, DDX60L, DENND11, DENND1A, DENND2D, DEPDC1B, DHRS12, DHRS3, DHRS9, DHX58, DISC1, DIXDC1, DLEC1, DMXL2, DNAAF10, DNAH6, DNAJA1, DNAJC1, DOCK4, DPEP2, DPYD, DRAM1, DRAP1, DRC12, DRC2, DRC4, DRC8, DTL, DTX1, DTX3L, DUSP1, DUSP3, DUSP5, DUSP6, DYNC2H1, DYNLT1, DYNLT4, DYSF, EBF1, ECE1, ECHDC3, EDARADD, EEIG1, EGR3, EIF2AK2, EIF4E3, EIF4G3, ELF4, EML6, ENO3, ENOSF1, ENPP5, EPB41L3, EPDR1, EPG5, EPHA4, EPHX2, EPSTI1, ERBB2, ERI1, ERLIN1, ERP44, ETV6, ETV7, EXO1, EXOC3L1, EXPH5, FAHD2A, FAM110B, FAM111A, FAM153A, FAM169A, FAM184A, FAM209A, FAM20A, FAM20C, FAM241A, FAM8A1, FAN1, FANCA, FAR2, FAS, FASLG, FAT4, FBLN7, FBXL5, FBXO39, FBXO44, FBXO6, FCAR, FCER1G, FCGBP, FCGR1A, FCGR2C, FCGR3A, FCGR3B, FCMR, FCRL3, FFAR2, FGD2, FGF13, FGFBP2, FGL2, FHDC1, FLT3LG, FLVCR2, FMNL2, FOLR2, FOS, FOSB, FOXM1, FPR1, FPR2, FRMD3, FRMD4B, FSBP, FYB1, G0S2, GADD45B, GADD45G, GAL3ST4, GALC, GALM, GALNT14, GALNT3, GAS2L3, GAS6, GASK1B, GATM, GBP1, GBP2, GBP3, GBP4, GBP5, GBP6, GCH1, GCNT4, GCSAM, GDF11, GFI1, GGT7, GIMAP5, GIPR, GK, GLIPR2, GLRX, GM2A, GNB4, GNS, GOLGA6L9, GOLGA8A, GPA33, GPBAR1, GPD2, GPR157, GPR18, GPR183, GPR34, GPR65, GPR68, GPR84, GPRASP1, GRAMD1B, GRAMD1C, GRAP, GRIN3A, GRN, GSDMD, GSN, GSTM2, GSTO1, GTPBP1, GVQW3, H2AC18, HCAR2, HCAR3, HELZ2, HEMK2, HERC5, HERC6, HES4, HIF1A, HLA-A, HLA-B, HLA-C, HLA-DMA, HLA-DPA1, HLA-DRA, HLA-E, HLA-F, HOPX, HORMAD1, HPCAL4, HPSE, HS3ST3B1, HSPA6, ICAM1, ID3, IDI1, IDO1, IER2, IER5, IER5L, IFI16, IFI30, IFI35, IFI44, IFI44L, IFI6, IFIH1, IFIT1, IFIT2, IFIT3, IFIT5, IFITM1, IFITM2, IFITM3, IFRD1, IGIP, IGSF6, IKZF2, IL11RA, IL15, IL1RN, IL2RB, IL31RA, IL4I1, IL7R, ILK, INO80B, IRAK2, IRF1, IRF2, IRF5, IRF7, IRF9, ISG15, ISG20, ITGA3, ITGB4, ITPK1, ITPRID2, ITPRIP, ITPRIPL2, JAK2, JMJD6, JUNB, KANTR, KARS1, KBTBD3, KBTBD6, KCNC4, KCND1, KCNJ15, KCNJ2, KCNK7, KCNQ5, KCTD12, KHK, KIAA0040, KIAA1958, KLF10, KLF12, KLF4, KLF5, KLF8, KLHDC7B, KLHDC8B, KLHL3, KLLN, KLRB1, KLRC3, KLRC4, KLRC4-KLRK1, KLRD1, KLRF1, KLRK1, KPTN, KREMEN1, KYNU, LACTB, LAMA5, LAMP3, LAP3, LARGE2, LAT, LATS2, LAX1, LCP2, LEF1, LGALS3BP, LGALS9, LHFPL2, LILRA5, LILRA6, LILRB1, LILRB4, LILRB5, LIMA1, LIMK1, LIMK2, LIPN, LMLN, LMNB1, LMO2, LMO7, LMTK2, LMTK3, LONRF1, LOXHD1, LPAR1, LPCAT2, LRP5, LRRK2, LRRN3, LTBP3, LTBR, LY6E, LY9, LY96, LYN, LYRM1, LYSMD2, LYZ, MAFB, MAFF, MAGEE1, MAP3K13, MAP3K8, MAPK14, MARCO, MATCAP1, MATK, MBLAC2, MCF2L, MCTP1, MED12L, MEFV, MEGF6, METAP1D, METRNL, MFGE8, MGAM2, MICALL1, MICB, MICU1, MICU3, MILR1, MLKL, MORN3, MOV10, MRAS, MREG, MRM1, MRNIP, MRPL44, MS4A1, MSANTD2, MSR1, MSRB1, MSRB2, MT2A, MTF1, MTHFD2, MTMR11, MTUS1, MVP, MX1, MX2, MYBPC3, MYO5C, MYOF, N4BP3, NAA40, NAB2, NABP1, NADK, NAIP, NAMPT, NAP1L2, NAPA, NBN, NCALD, NCF1, NCR1, NECTIN1, NECTIN3, NEDD9, NEIL1, NELL2, NETO2, NFAM1, NFE2L3, NFIL3, NFKB2, NFKBIA, NFKBID, NFKBIE, NFKBIZ, NIPA1, NIPSNAP3B, NKD1, NLE1, NLGN2, NLRC3, NLRC5, NMI, NMUR1, NOD1, NOD2, NOG, NOPCHAP1, NPAS2, NPC2, NR4A2, NR4A3, NRCAM, NRN1, NT5C3A, NT5DC3, NTNG2, NUB1, NUCB1, OAF, OAS1, OAS2, OAS3, OASL, OBSCN, OGFR, OLFM2, OR52K1, ORM1, OSBPL10, OSCAR, OSM, OTOF, OTUD7A, OXSM, P2RX7, P2RY11, P2RY14, P2RY6, P3H4, P4HA2, P4HTM, PAIP2B, PAK1, PARM1, PARP10, PARP11, PARP12, PARP14, PARP15, PARP3, PARP9, PARS2, PATL1, PCED1B, PDCD1LG2, PDE1B, PDE2A, PDE4B, PDE9A, PDGFD, PDP2, PEG10, PELI1, PER1, PFKFB2, PFN2, PHF11, PHLDB2, PIGL, PIK3AP1, PILRA, PIWIL4, PLA2G4A, PLA2G7, PLAAT4, PLAGL1, PLAUR, PLBD1, PLCG1, PLCH2, PLEK, PLEKHA1, PLEKHF1, PLEKHO1, PLEKHO2, PLK2, PLK3, PLSCR1, PLXDC1, PMAIP1, PML, PNPLA7, POLB, POLG2, POMP, POP5, POU5F2, POU6F1, PPCDC, PPP1R13B, PPP1R15A, PPP1R9A, PRAG1, PRDM5, PRELID1, PRKCD, PRKD2, PRMT2IP, PRR11, PRRG4, PSENEN, PSMA4, PSMB10, PSMB3, PSMB8, PSMB9, PSME1, PSME2, PSTPIP2, PTCD2, PTCH1, PTGDR, PTGS2, PTK2B, PYHIN1, RAB15, RAB20, RAB24, RAB33B, RAB36, RAB39A, RAB5IF, RAB8A, RAD51D, RADX, RALB, RASGEF1B, RBCK1, RBFA, RBM44, RDH13, REC8, RELB, RELT, RGS1, RHBDF2, RHOQ, RHPN1, RIC3, RIGI, RILPL2, RIPK2, RMI2, RNASE2, RNASEL, RNF114, RNF13, RNF138, RNF144B, RNF149, RNF19B, RNF213, RNF227, ROBO3, RP2, RRAS2, RRP1, RSAD2, RSPH9, RTKN2, RTN2, RTP4, RUBCN, RUBCNL, RUFY4, S100A9, S1PR1, SAMD10, SAMD3, SAMD4A, SAMD9, SAMD9L, SAMHD1, SAMSN1, SAP30, SAT1, SBF2, SBNO2, SCARB2, SCARF1, SCIMP, SCLY, SCN1B, SCO2, SCPEP1, SDC3, SDK2, SEC14L2, SEC24D, SECTM1, SELL, SEMA3B, SEMA4C, SEMA6C, SEPTIN4, SERPINB1, SERPING1, SERPINH1, SERTAD3, SESN1, SESN2, SESTD1, SFN, SH2D1A, SH2D1B, SH3PXD2B, SHFL, SHISA5, SHISAL2A, SHTN1, SIGLEC16, SIK1, SIPA1L1, SIRPD, SIRPG, SKAP1, SKIL, SLAMF7, SLAMF8, SLC16A10, SLC17A9, SLC22A15, SLC22A4, SLC25A28, SLC26A8, SLC29A2, SLC2A11, SLC30A4, SLC31A2, SLC33A2, SLC35G1, SLC49A3, SLC6A12, SLC71A2, SLC7A7, SLITRK4, SLK, SMAGP, SMARCD3, SMCHD1, SMCO4, SNPH, SNX10, SNX20, SOCS1, SOCS3, SOD2, SORT1, SP100, SP110, SP140, SPACA6, SPATA2L, SPATS2L, SPEG, SPHK1, SPIB, SPICE1, SPIN3, SPRED1, SQOR, SRBD1, SRC, SRGAP2, SRGAP2B, SRGAP2C, SRGN, ST6GALNAC6, STAC3, STARD9, STAT1, STAT2, STAT3, STK3, STMN3, STN1, STOML1, STS, STX11, STXBP1, SUCNR1, SUSD4, SYNPO2, TAFA2, TAP1, TAP2, TAPBP, TAS2R4, TASL, TBC1D2B, TBK1, TBX21, TCEA3, TCF7, TCF7L2, TCN2, TDRD7, TENT5A, TEP1, TESK2, TFAP4, TFEC, TGM2, THEMIS2, THNSL1, TIFA, TIMM10, TJP3, TK1, TLE2, TLR2, TLR5, TLR7, TLR8, TMEM123, TMEM140, TMEM150B, TMEM177, TMEM185B, TMEM204, TMEM223, TMEM25, TMEM268, TMEM60, TMIGD2, TMSB10, TNF, TNFAIP2, TNFAIP3, TNFAIP6, TNFSF10, TNFSF13B, TNNT3, TOMM40L, TOR1B, TRABD2A, TRAF1, TRAFD1, TRANK1, TREM1, TRIB1, TRIB2, TRIM2, TRIM21, TRIM22, TRIM25, TRIM26, TRIM32, TRIM38, TRIM47, TRIM5, TRIM6, TRIM69, TRMT13, TRPV1, TSHZ2, TTC22, TTC34, TTN, TUBA1A, TUBE1, TUT7, TWNK, TXK, TXLNB, TYMP, TYMS, UBASH3A, UBE2L6, UBE2S, UNC93B1, USP18, USP53, VAMP3, VAMP5, VASP, VCAN, VCPIP1, VPS9D1, VRK2, VSIG1, WARS1, WDCP, WDFY1, WDR27, WSB2, XAF1, XRN1, YPEL1, ZAP70, ZBP1, ZBTB25, ZC3H12A, ZC3H12B, ZC3H3, ZC3HAV1, ZCCHC18, ZCCHC2, ZFAND2A, ZFP14, ZFP28, ZFP3, ZFP30, ZFP36, ZFP37, ZFP82, ZFYVE9, ZKSCAN7, ZMAT1, ZMYND15, ZNF117, ZNF132, ZNF154, ZNF17, ZNF181, ZNF200, ZNF225, ZNF226, ZNF234, ZNF235, ZNF248, ZNF253, ZNF260, ZNF267, ZNF280B, ZNF286A, ZNF287, ZNF30, ZNF337, ZNF33B, ZNF382, ZNF391, ZNF419, ZNF438, ZNF439, ZNF443, ZNF470, ZNF483, ZNF485, ZNF502, ZNF503, ZNF514, ZNF519, ZNF527, ZNF528, ZNF540, ZNF546, ZNF549, ZNF550, ZNF554, ZNF555, ZNF563, ZNF570, ZNF571, ZNF583, ZNF594, ZNF600, ZNF607, ZNF649, ZNF658, ZNF677, ZNF684, ZNF70, ZNF703, ZNF711, ZNF737, ZNF74, ZNF749, ZNF785, ZNF789, ZNF793, ZNF827, ZNF829, ZNF831, ZNF84, ZNF853, ZNF860, ZNF879, ZNF891, ZNF90, ZNFX1, ZSCAN12
Column: mmc3.xlsx-V3A_mRNA_1273-Unnamed_6

Paper: PMC9935276 (part 2 of 2)
